Gene lists read by software from the paper's tables and supplementary files (Rummagene). Names were converted to human gene symbols, whatever the organism studied; row order is not kept.

Genes (39): ATM FGFR1 SHH MAD1L1 FGFR3 RB1 KRT4 ARID1A DNMT1 FBXW7 LATS1 TERT TCF7L2 FANCD2 NRAS MYC CHEK2 CTNNB1 MITF PBRM1 PIK3CA TP53 PTEN RECQL4 APC ZFHX3 MAG RET FGFR4 RIT1 AXIN2 MAP2K1 VHL XPO1 FGFR2 BAP1 SMAD4 ERBB2 GLI1
Column: 432_2023_Article_5196.nxml--Alteration
Caption: across all patients 47 different alterations were found. The most common alterations were KRAS non-G1**2**  Molecular alterations and CGP characteristics of discussed patientsKRAS (non G12C)TP53APCSMAD4TMB intermediatePIK3CARETBRAF (non V600E)MYCFBXW7PAX7-FKHR (FOXO1)PTENARID1AATMAXIN2BAP1CHEK2CK4CTNNB1DNMT1ERBB2ETNNB1FANCD2FGFR1FGFR2FGFR3FGFR4GLI1LATS1MAD1L1MAGMAP2K1MITFNRASPBRM1RB1RECQL4RIT1SHHSYTTCF7L2TERTTMB highVHLXPO1ZFHX3

Paper: PMC10587227
